Gene lists read by software from the paper's tables and supplementary files (Rummagene). Names were converted to human gene symbols, whatever the organism studied; row order is not kept.

Genes (296): ACOT7, ADAM8, ADAMDEC1, ADAP1, ADAP2, ADM, ADO, ADORA2B, ADORA3, ADSS1, AK4, AKR1B1, ALCAM, ALDH1A1, ALDH1A2, ALDOA, ANKRD22, ANKRD37, ANKS1A, ANTXR2, AOAH, ASAP1, BANF1, BATF, BCL6, BLVRB, BNIP3, BRPF3, BSG, C1QA, C1QB, C1QC, C1orf162, C2, C3AR1, CA12, CA2, CAMK1, CCL18, CCL2, CCL22, CCL5, CCND2, CD163, CD163L1, CD1A, CD1B, CD1E, CD209, CD37, CD44, CD52, CD69, CD74, CD83, CDA, CEBPD, CEMIP2, CFD, CKAP4, CKLF, CLDN23, CLEC5A, CLIC2, COL9A2, COXFA4L3, CPVL, CRELD2, CRISPLD2, CRYL1, CST7, CTNNAL1, CTSK, CXCL5, CXCL8, CYP27B1, CYTL1, DAAM2, DCSTAMP, DDIT4, DNAJB1, DOCK2, DUSP5, DUSP6, EGLN3, EGR1, EGR2, ELANE, EMP1, ENO2, EPDR1, ERO1A, ETS2, EVL, F13A1, FABP5, FADS1, FAH, FAIM2, FANCE, FBP1, FCGR1A, FCGRT, FCRLB, FLRT2, FOLR2, FPR1, FPR2, FRMD4A, FSCN1, FUCA1, GADD45B, GAPDH, GBGT1, GFRA2, GIMAP1, GIMAP4, GIMAP5, GIMAP8, GLDN, GLMP, GNPDA1, GPAT3, GPR68, GSN, GSTP1, H4C3, HAMP, HBEGF, HCLS1, HCST, HK2, HLA-DMA, HLA-DMB, HLA-DOA, HLA-DPB1, HLA-DQB1, HLA-DRB1, HLA-DRB4, HLA-DRB5, HMGA1, HMOX1, HSD11B1, HSD17B4, HSPA1B, HSPA6, HSPH1, HTRA1, ICAM3, IDH1, IFI6, IFITM2, IFITM3, IGFBP4, IL1B, IL1RN, IL4I1, INSIG1, IQGAP2, ITGAX, ITGB7, JAKMIP2, KLF9, LILRA3, LRG1, LSP1, LY6E, LYL1, LYVE1, MAFB, MAPK13, MCOLN1, MERTK, METTL21A, MFGE8, MID1IP1, MIF, MMP12, MMP9, MOB3B, MPEG1, MPP1, MS4A6A, MS4A6E, MSC, MSRB2, MTSS1, MYADM, MYB, MYO5A, MYO7A, NAPRT, NBPF10, NDP, NDRG1, NDRG2, NISCH, NPL, NRIP3, OLFML2B, OLR1, PDGFC, PDK4, PEA15, PFKP, PGAM1, PGAM4, PIK3IP1, PKM, PLAUR, PLEKHA7, PON2, PPARD, PPBP, PROS1, PSTPIP2, PTGS1, PTGS2, PTPRE, RAB3IL1, RAC2, RCBTB2, RETN, RGCC, RGL1, RNASE1, RNASE2, RPS4Y1, SAP30, SAT1, SCD, SDF2L1, SEMA3C, SERPINA1, SERPINE1, SERPINF1, SESN1, SGK1, SH3BGRL3, SH3PXD2B, SIGLEC10, SLC12A8, SLC18B1, SLC1A3, SLC28A3, SLC2A1, SLC2A14, SLC2A3, SLC2A5, SLC2A8, SLC36A1, SLC40A1, SLC43A2, SLCO2B1, SNTB1, SOCS1, SPINK1, SPP1, SPTAN1, SRPX, SSH2, STAB1, SULF2, SUSD1, SVIL, TACSTD2, TAGLN2, TBC1D14, TBC1D16, TBXAS1, TCF7L2, TCN2, TFCP2L1, THBS1, TLN1, TMEM150A, TMEM158, TMEM176A, TMEM38B, TMEM45A, TMIGD3, TMT1A, TNFAIP3, TNFSF13B, TNFSF14, TPCN2, TPI1, TPST1, TSC22D1, TXNIP, VSIG4, WARS1, ZNF319, ZNF385A, ZNF395, ZNF467
Column: Table_1.xlsx-M2_signatures-GC
Caption: Click here for additional data file

Genes (294): AARS1, ABCA1, ABCG1, ACO1, ACOX2, ACSL1, ACTN1, ADAM8, ADD3, ADSL, ADSS1, AFG3L2, AIF1, AIMP2, ALDH1A1, ANG, ANXA2, ANXA5, AP3B1, AP4E1, ARAP3, ARHGAP18, ATIC, ATOX1, ATP5F1A, ATP6AP1, ATP6V0A2, ATP6V1B2, ATP6V1E1, BASP1, BCDIN3D, BEX3, BHLHE41, BNIP3, BNIP3L, BTG1, C1QA, C1QB, C1QC, C3AR1, CAPZA1, CAT, CCL22, CCL23, CCL24, CCND2, CCT2, CD14, CD163, CD164, CD1B, CD300A, CD37, CD52, CD69, CD74, CD93, CDC37, CEBPD, CFD, CHCHD4, CHD9, CITED2, CLEC10A, CNBP, COLEC12, COX10, CRABP2, CST3, CTSC, CXCL2, CXCL5, CYP4V2, DAGLA, DCSTAMP, DNAJB11, DNAJB9, DUSP1, DUSP6, EEIG2, EGR1, EID2B, EIF3M, ENC1, EPRS1, ETFA, F13A1, FCGR2A, FCGR2B, FCN1, FEM1A, FGD5, FGL2, FOLR2, FUCA1, GADD45A, GAPDH, GDF15, GHITM, GLIPR1, GMFG, GNA13, GOT2, GPAT3, GPC4, GPR183, GTPBP6, H3-3B, HEBP2, HIF1A, HK2, HLA-A, HLA-DOA, HLA-DQB1, HLA-DRB1, HLA-DRB3, HLA-F, HMGB2, HMGCR, HMGCS1, HSD17B11, HSPA1A, HSPA6, IDH3A, IFI6, IL4I1, IMP4, IQGAP1, ISG15, ITGAM, JMJD8, KHSRP, KLF4, KRTCAP2, LASP1, LDLR, LIPA, LMO2, LSM1, MANF, MAP3K1, MARCO, MCL1, MDH1, METTL21A, MIF, MRPL37, MS4A4A, MS4A6A, MT1A, MT1E, MT1F, MT1G, MT1H, MX1, MYLIP, MYO1G, MYOF, NAT10, NBPF10, NCF2, NCOA4, NCS1, NDP, NDRG1, NDUFA1, NDUFA8, NDUFB2, NDUFB5, NDUFS7, NFE2, NFKBIZ, NINJ1, NRIP3, NUPR1, ODC1, OLFML2B, P4HA1, PABPC1, PADI4, PBX3, PCCB, PDGFC, PELO, PFDN5, PIK3AP1, PITX1, PLEKHF1, PLTP, POLR3B, PPBP, PPIC, PPP1R13B, PRNP, PSMB3, PSMB6, PSMD7, PTGER4, PTGES3, PTMA, PYGL, RAP1GAP, RASGRP3, RBP1, RGCC, RHOQ, RNASE1, RNASE4, RNF115, RPL23, RPL37A, RPL9, RPLP1, RPN1, RPS15A, RPS27, RPS28, RPS3A, RSPRY1, S100A8, S100A9, SC5D, SDF2L1, SDHB, SEC61A1, SELENOP, SERPINA1, SERPINE1, SERTAD1, SFMBT2, SLC15A3, SLC16A10, SLC1A3, SLC20A1, SLC25A40, SLC2A1, SLC2A14, SLC2A6, SLC30A3, SLC35B1, SLC35E3, SLC7A1, SLC7A11, SLC7A5, SLCO2B1, SLFN11, SMPDL3A, SORT1, SPECC1L, SPHK2, SPINK1, SRPRB, SRXN1, STARD7, STING1, STK17B, SULF2, SUMO2, TACSTD2, TAP1, TCP1, TIMM10, TMED3, TMEM138, TMEM205, TMEM43, TMEM87A, TNF, TNFSF12, TOB1, TOMM40, TRIR, TRPV2, TSPAN33, TWF2, TXNIP, UBASH3B, UCK2, UGP2, UROS, VAMP8, VCP, VKORC1L1, WARS1, XPC, XPNPEP3, YPEL3, ZC3HC1, ZFP36, ZFP36L1, ZNF14, ZNF395, ZNF549, ZNF672
Column: Table_1.xlsx-M2_signatures-HDL
Caption: Click here for additional data file

Genes (289): ACTR1A, ACTR3, ADSL, ALPP, AMY1C, ANXA5, AP3B1, AP4E1, ARHGAP15, ARHGAP18, ARHGDIA, ARHGEF6, ARIH2, ATOX1, ATP13A1, ATP6V1B2, ATP6V1E1, ATP8B4, BCDIN3D, BLZF1, BNIP3L, BTG2, C1orf52, C5orf15, CAT, CBS, CCDC92, CCL13, CCL8, CCND1, CCR6, CCT2, CD37, CD74, CDAN1, CDS2, CEP19, CFAP418, CHST13, CIB1, CITED2, CMKLR2, COBLL1, COPB2, COX10, CRCP, CREB1, CRIP1, CRIPT, CSNK1G2, CST3, CXCL2, CXCL5, CXCL8, CXXC1, DCSTAMP, DDX51, DDX60, DHDH, DMC1, DNAJB11, DNAJC28, DNAJC8, DNASE2, DOCK2, DTWD2, DUSP6, DYNC1LI2, EAF1, EFR3A, EID2B, EIF3M, ENC1, EPDR1, EPSTI1, ERAP2, ETFA, F13A1, FAM53C, FASN, FBXL20, FCGR2A, FCGR2B, FERRY3, FGD5, FKBP14, FRG1, GABPB2, GALM, GAPDH, GDI2, GHITM, GID8, GIMAP4, GJC1, GLO1, GLTP, GMDS, GMFG, GNA13, GNS, GPN1, GPSM3, GPT2, HACD4, HAMP, HAVCR2, HERC5, HK2, HLA-A, HLA-DQB1, HLA-DRB1, HLA-DRB3, HLA-DRB4, HLA-F, HNRNPH1, HNRNPL, HS3ST2, HSBP1, HSPA1A, HSPA1B, HSPA6, HSPB1, HYPK, ID2, IFI27, IFI44, IFIT2, IFNGR1, IL17RD, IL4I1, ILK, INIP, ITGAM, KCNH6, KIAA0513, KLF4, KRTCAP2, LASP1, LGALS3, LIPA, LMO2, LSM1, LUZP1, LYZ, MAT2A, MCM6, MCM8, MCMDC2, MED20, MED6, METTL21A, MFSD8, MGME1, MICB, MIF, MOB3A, MORF4L1, MRPS9, MSH3, MTMR12, MX1, MX2, NBPF10, NCF2, NCOA4, NDRG1, NDUFA1, NDUFB2, NDUFB5, NDUFS7, NINJ2, NLRP8, NSMAF, OCIAD1, OPTN, P2RY8, P4HA1, PABPC1, PAFAH1B3, PBX3, PCED1B, PDCD7, PDHB, PDXK, PFDN5, PFN1, PHGDH, PIK3AP1, PKM, PNPT1, PPA2, PPBP, PROS1, PSMB6, PSMD7, PTGES3, PTMA, PYGL, QSOX1, RAB11A, RAB32, RAD51AP1, RASGRP3, RGS18, RHOA, RIPK1, RIPOR1, RNASE1, RNF115, RPAIN, RPL23, RPL37A, RPL9, RPLP1, RPS15, RPS15A, RPS24, RPS27, RPS28, RPS3A, RTN4, S100A8, SAMD9L, SC5D, SDHB, SERPINA1, SFT2D1, SLC16A12, SLC18B1, SLC1A3, SLC20A1, SLC25A51, SLC2A14, SLC2A8, SLC44A4, SLC47A1, SLC7A1, SLF2, SNRPG, SPECC1L, SPI1, SPTLC1, SRGN, STAT2, STXBP2, SULF2, SUMO2, SUSD1, TAPBPL, TCAF1, TCP1, TLR7, TMBIM4, TMEM17, TMEM205, TMEM59, TMEM87A, TMX1, TNFSF14, TPCN2, TPI1, TRIM22, TRIR, TSEN15, TUG1, UBASH3B, UROS, USP24, VAMP8, VIM, VKORC1L1, VPS37C, XPNPEP3, XRCC2, XTBD1, YBX1, YY1, ZC3HC1, ZFP36L1, ZFYVE26, ZMAT3, ZNF14, ZNF17, ZNF430, ZNF486, ZNF549, ZNF682, ZNF69
Column: Table_1.xlsx-M2_signatures-IFNB
Caption: Click here for additional data file

Genes (294): AARS1, ACTB, ACTG1, ADAMDEC1, ADAMTSL4, ADGRE3, AGRP, AIF1, AKIRIN2, AKR1A1, AKR1B1, AKR1C3, ALOX5AP, AMY1C, APMAP, APOBEC3A, APOC1, APOE, ARID5B, ASCL2, ATP8B4, B4GALT5, BATF2, BATF3, BEX3, BHLHE41, BPI, C12orf57, C1QC, C2, CA12, CA2, CALHM6, CAMK1, CAT, CAVIN1, CCDC106, CCL13, CCL17, CCL22, CCL23, CCL5, CCL8, CCND1, CCND2, CD163, CD163L1, CD1A, CD1B, CD1C, CD1E, CD209, CD274, CD302, CD36, CD38, CD52, CD69, CD83, CD93, CFB, CFD, CH25H, CHST13, CLEC4A, COLEC12, CORO1A, CPD, CPVL, CRABP2, CREB1, CRIP1, CRISPLD2, CSRNP1, CST3, CTSC, CTSD, CTSG, CXCL10, CXCL5, CXCL9, CYBRD1, CYP27A1, CYP27B1, CYTL1, DBI, DCAF6, DDIAS, DDX60, DENND11, DUSP5, EDN1, EEIG2, EGR1, EID2B, ENPP2, EPAS1, EPSTI1, ERO1A, EXOG, F13A1, FABP5, FASN, FCER1A, FCER2, FCGRT, FCN1, FEM1C, FGL2, FHOD1, FLVCR2, FOLR2, FOSB, FUCA1, G0S2, GAL, GASK1B, GBP1, GBP2, GBP4, GBP5, GK, GPC4, GPR183, GPR34, GPR84, GPX3, GRN, GSTM1, GSTM2, GSTP1, H2AC20, H2BC21, HADH, HAPLN3, HELZ2, HFE, HHEX, HLA-DRB5, HPS3, ID3, IFI27, IFIH1, IFIT2, IFITM1, IL1A, IL1B, IL6, IL7R, IRF1, IRF8, ISG20, ITGB5, ITGB7, ITPRIP, JAK2, KLF9, KYNU, LAP3, LDHB, LGALS3BP, LGMN, LILRA3, LONRF1, LPL, LRRC32, LYSMD2, MAP3K7CL, MARCO, MCEMP1, MERTK, MFNG, MFSD1, MGST2, MMD, MOB3B, MS4A4A, MS4A6A, MSMO1, MT1A, MT1F, MT1G, MT1H, MT1X, MT2A, MTHFD2, MX1, MYC, MYL6, MYOF, NAMPT, NCF1, NCOA7, NEMP1, NFE2L1, NIBAN1, NINJ1, NME4, NMI, NREP, NRGN, NUDT14, NUSAP1, OCSTAMP, OLFML2B, P2RX7, PARP14, PCOLCE2, PDGFC, PFN1, PHGDH, PITX1, PLA2G15, PLAAT4, PLAU, PLEK, PLGRKT, PLTP, PMP22, PNPLA6, PON2, PPARGC1B, PPBP, PROS1, PSMB10, PSME2, PSTPIP2, PTGS1, PTGS2, PTPN1, RAB3IL1, RAB7B, RBP1, RGCC, RGS18, RHBDF1, RIPK2, RMC1, RNASE1, RNASE6, RNF19B, S100A4, S100A8, S100A9, SAMD9L, SCG5, SCO2, SELENOP, SERINC2, SERPINE1, SIDT2, SIK1, SLAMF1, SLAMF7, SLC16A10, SLC1A5, SLC25A37, SLC38A6, SLC6A12, SLC7A5, SLCO2B1, SLCO4A1, SNX2, SOCS1, SORL1, STAB1, STAT1, STAT2, STING1, SUSD1, SVIL, TAP1, TBC1D14, TBXAS1, TGFBI, TLR5, TMEM140, TNFAIP3, TNFSF10, TNFSF12, TRIB3, TRIM22, TSPAN4, TST, TUBA1A, TUBA1C, UBD, UCP2, VAMP5, WARS1, XRN1, ZC3H12A, ZMAT3, ZNF428
Column: Table_1.xlsx-M2_signatures-IFNG
Caption: Click here for additional data file

Genes (296): ACSL1, ADAMDEC1, ADGRE3, AFMID, AGRP, AKR1C3, ALDH1A1, ALOX5AP, ANKRD33, ANKRD37, APOC1, APOE, AQP9, ARID3A, ARV1, ASCL2, AUH, BATF3, BCAR3, BEX3, BOK, BTG1, C1orf54, C5AR1, CARD9, CAVIN1, CAVIN3, CBR3, CCDC6, CCL13, CCL17, CCL2, CCL22, CCL23, CCL26, CCL3L1, CCND1, CCND2, CD14, CD163, CD1A, CD1B, CD1C, CD1E, CD209, CD300LF, CD37, CD48, CD68, CDR2L, CEBPB, CEBPD, CFB, CKLF, CLEC10A, CLEC12A, CLEC4A, CLEC4G, CLEC5A, CLIC2, CMTM8, COLEC12, CPED1, CRH, CRYZ, CTNNAL1, CTSD, CTSG, CTSL, CXCL2, CXCL5, CXCL8, CYBB, CYP27A1, CYTL1, DAB2, DCANP1, DHRS11, DHRS2, DNASE2, DRAM1, DUOXA1, DUSP1, DUSP6, EAF1, EGLN3, ENG, ENPP4, ESPNL, EVL, F13A1, FAM117B, FAM89A, FASN, FBP1, FCER1A, FCER1G, FCER2, FCGR1A, FCGR2B, FCN1, FCRLB, FGL2, FHOD1, FKBP15, FLNB, FLVCR2, FOLR2, FOLR3, FOS, FOXQ1, FPR1, FSCN1, FTH1, FUCA1, FZD2, GALM, GALNT12, GALNT18, GAPT, GASK1B, GATM, GCHFR, GFRA2, GLRX, GPAT3, GPD1L, GPNMB, GPR34, GPT, GRINA, GRN, GSDME, GSE1, GSTT1, HBEGF, HDDC2, HK3, HLA-A, HLA-DRB5, HMG20B, HMGB2, HMGN2, IFI30, IFI6, IL1B, IL1RN, IL27RA, IL7R, INSIG2, INTS3, IRF4, ITGAL, JAG1, JAK2, JAKMIP2, KCNK13, LAMP3, LAPTM5, LIPA, LRPAP1, LTA4H, LYZ, MAFB, MAN1C1, MAOA, MAP1A, MAP4K1, MARCO, MAT2A, MCEMP1, MCUR1, MLKL, MMP12, MMP7, MMP9, MOCOS, MS4A7, MT1F, MT1G, MT1H, MTHFD1L, MTHFS, NAGPA, NCEH1, NCF4, NDUFB5, NEMP1, NFE2, NFIL3, NFKBIZ, NFXL1, NIBAN1, NMNAT3, NPL, NUP214, NUPR1, NUSAP1, OLFML2B, OLR1, P2RY11, PALLD, PANX2, PARM1, PDXK, PGAM1, PGAM4, PGD, PID1, PIM1, PKM, PLA2G7, PLAUR, PLIN2, PLSCR1, PLTP, PMP22, PNKD, PON2, PPBP, PPM1F, PPP1R14A, PRAG1, PRXL2A, PTGS2, PYGL, QPRT, RAB33A, RAB40B, RAB7A, RAMP1, RAP1GAP, RASGRP3, RASSF7, RBP1, RFTN1, RHBDF1, RHBDF2, RMI2, RRP1B, S100A8, S100A9, S100P, SCARB2, SCIMP, SCPEP1, SCRN1, SELENOP, SEMA4A, SERPINA1, SHPK, SIGLEC10, SLAMF1, SLC11A1, SLC16A10, SLC20A1, SLC27A3, SLC33A2, SLC47A1, SLC7A1, SMPDL3A, SNTB1, SNX10, SOCS1, SOX8, SPARC, SPINT2, STARD7, STING1, STX11, STXBP2, SUCNR1, SYT17, TACSTD2, TBC1D2, TBL1X, TCF7L2, TMEM43, TMEM71, TOP2A, TOR3A, TRIB2, TSC22D1, TSKU, TSPAN33, UBAP2L, UBL3, VASH1, VNN2, VSIG4, WLS, WNT5A, XXYLT1, ZBTB46, ZNF217, ZNF366
Column: Table_1.xlsx-M2_signatures-IL4
Caption: Click here for additional data file

Genes (295): A2M, AARS1, ACTB, ACTG1, ADAMDEC1, ADO, AGRP, AIF1, AKR1C3, ALDH1A1, ALDOA, ANKRD37, AP2S1, APLP2, APOE, ARHGAP10, ARHGAP21, ARHGAP30, ARL2, ARPC4, ASCL2, ATF5, ATP13A1, ATP1A1, ATP2A2, ATP2C1, ATP6V0D1, BATF3, BOP1, BSG, C19orf53, C1QA, C1QC, C1orf50, C1orf54, C5AR1, CAMK1, CARD9, CAVIN1, CBR3, CCDC6, CCL13, CCL17, CCL2, CCL22, CCND1, CD14, CD163, CD163L1, CD1A, CD1B, CD1C, CD209, CD37, CD68, CD74, CD84, CDR2L, CHD1, CLEC4G, CLEC5A, CLIC2, CLPTM1, CMTM8, COLEC12, COPE, CORO1A, COX10, CRH, CRTAP, CSNK1G2, CTNNAL1, CTSA, CTSB, CTSD, CXCL2, CXCL5, CYBA, CYBB, CYP27A1, DENND6B, DHRS11, DMXL2, DRAM1, DUSP6, EEF1G, EEF2K, EGLN3, EIF4G2, EMP3, ENG, ENPP4, ERO1A, ESPNL, ETV6, EVL, FAM117B, FASN, FBL, FCER1A, FCER1G, FCER2, FCGR1A, FCGR2B, FCGRT, FCN1, FCRLB, FGL2, FOLR2, FOLR3, FOXQ1, FPR1, FSCN1, FUCA1, FZD2, GAA, GADD45G, GALNT18, GATM, GFRA2, GLRX, GNAI2, GPAT3, GPD1L, GPNMB, GPR34, GRINA, GRN, HBEGF, HIF1A, HK3, HLA-DRB1, HLA-DRB4, HLA-DRB5, HMG20B, HMGCS1, HSPA6, ID3, IFI30, IL1R1, IL1RN, IL3RA, IL7R, INTS3, JAKMIP2, KHSRP, KLHL22, KRTCAP2, LAPTM5, LGALS2, LHPP, LIPA, LRRC32, LRRC58, LSP1, LTA4H, LY6E, LYZ, MACROH2A1, MAOA, MARCO, MCEMP1, MID1IP1, MMP12, MS4A7, MSN, MTHFD2, MYC, MYO1G, NBPF10, NCEH1, NCF4, NDRG1, NDUFS7, NETO2, NFE2, NFIL3, NPL, OPN3, OSCAR, P2RY11, PAFAH1B3, PALLD, PANX2, PARM1, PFN1, PGAM1, PGAM4, PGD, PILRA, PIM1, PKM, PLA2G7, PLAUR, PLEKHO1, PNKD, PNPLA6, PPBP, PPM1F, PPP1R14A, PPP1R16A, PRAG1, PRICKLE4, PTPN6, QPRT, RAB33A, RAB40B, RAP1GAP, RASSF7, RBP1, REEP5, RFTN1, RGS1, RHBDD2, RHBDF1, RMI2, RNASE6, RPL18A, RPL21, RPL26, RPL7A, RPS4Y1, RUFY4, S100A8, S100A9, SALL3, SCIMP, SELENON, SELENOP, SERBP1, SERINC2, SERPINA1, SHFL, SIGLEC10, SLC11A1, SLC27A3, SLC2A1, SLC31A1, SLC33A2, SLC39A10, SLC43A2, SLC7A1, SLCO2B1, SLX4, SNTB1, SOCS1, SORL1, SOX8, SPINT2, ST13, ST3GAL1, STAB1, STAT3, STING1, STXBP2, SUCLG2, SYT11, SYT17, TACSTD2, TAGLN2, TAPBP, TAPBPL, TBL1X, TCF7L2, TLE5, TMED10, TMEM205, TMEM71, TMT1A, TOMM22, TPI1, TREM2, TRIB3, TRIR, TRPC4AP, TSC22D1, TSKU, TSPAN33, TSPO, TUBA1C, TUBB, UBA1, UBB, UCP2, USF2, VENTX, VPS51, VSIG4, WDR41, WDR83OS, XXYLT1, ZNF217, ZNF317, ZNF385A, ZYX
Column: Table_1.xlsx-M2_signatures-IL13
Caption: Click here for additional data file

Genes (289): A2M, ABCA1, ACSL1, ACTA2, ACTR3, ADAMDEC1, ADAP2, ADORA3, AKR1B1, ALCAM, AMY1C, ANKRD50, ANXA5, AP3B1, APPL2, ARHGAP18, ARIH2, ARRDC4, ATP8B4, BAZ2B, BLZF1, BNIP3L, BOLA2, C1QC, C1orf162, CA2, CANX, CAPZA1, CARD8, CCDC174, CCL13, CCL17, CCL18, CCL22, CCL3L1, CCL3L3, CCR7, CCZ1B, CD163L1, CD164, CD1A, CD1C, CD209, CD44, CD93, CEBPD, CEMIP2, CEP19, CLEC12A, CLEC4G, CMKLR2, CMPK1, CMTM6, CMTM8, CNIH4, CORO1C, CPVL, CREG1, CRELD2, CST7, CTSL, CYBB, CYRIB, DCSTAMP, DDIT4, DDX51, DENND11, DMC1, DNAJB11, DOCK2, DTWD2, DUSP6, EAF1, EGR2, EID2B, EIF1AX, EIF3M, EPAS1, EPSTI1, ERRFI1, ETS2, F13A1, FABP5, FAM162A, FBP1, FCER1A, FCGR1A, FCGRT, FCMR, FGL2, FH, FKBP14, FOLR2, FOXO1, FRG1, FUCA1, GAPT, GIMAP5, GLIPR1, GNA13, GNG10, GNPDA1, GPCPD1, GPR183, GPX3, HACD4, HAVCR2, HCLS1, HDAC1, HK2, HLA-DMA, HLA-DOA, HLA-DPB1, HMGB2, HMGB3, HS3ST1, HS3ST2, HSD11B1, HSPA1A, HSPA1B, HSPB1, HSPE1, ID2, ID3, IDS, IFITM2, IGFBP4, IL13RA1, IL7R, IMPA2, ITGAL, ITGAM, KLF4, LACTB, LAMP3, LAP3, LDHB, LGALS3, LMO2, LPAR6, LPL, LTA4H, MAFB, MARCO, MATK, MCEMP1, MCL1, MCMDC2, MCOLN2, MED20, METTL21A, MIF, MIGA1, MKLN1, MMD, MS4A7, MX1, MX2, MXD1, MYADM, MYC, MYO7A, NABP1, NBPF10, NCF2, NDP, NDRG1, NDST2, NISCH, NLRP8, OLFML2B, P2RY8, P3H2, P4HA1, PABPC1, PAPSS1, PBX3, PCED1B, PDK4, PEX11B, PFKP, PGAM4, PID1, PIK3AP1, PIP, PITHD1, PLA2G7, PLIN2, PON2, PRUNE2, PTGES3, PTMA, PUM2, PYGL, QPRT, RAB31, RAB3IL1, RAB7B, RALGDS, RASGRP3, RB1, RBM47, RBM5, RBP1, RGL1, RGS18, RGS2, RIPK1, RNASE6, RNF115, RPL23, RPL37A, RPL7, RPL9, RPLP1, RPS15, RPS15A, RPS18, RPS27, RPS28, RPS29, RPS3A, RTN3, RTN4, S100A8, S100A9, SAP30, SBDS, SDS, SEMA4A, SERPINA1, SERPINB2, SGSH, SH2B3, SLC16A10, SLC18B1, SLC25A51, SLC2A1, SLC2A14, SLC2A8, SLC46A3, SLCO2B1, SLFN11, SNAP23, SNX10, SPECC1L, SPP1, SPRY2, STAB1, STAT4, STING1, SULF2, SUMO2, TACC1, TBC1D14, TBL1X, TCP1, THBS1, TLR1, TMEM17, TMEM71, TMIGD3, TNFRSF1A, TNFSF14, TTYH3, TUG1, UBASH3B, UBXN4, UGP2, UQCRC2, UQCRH, USP24, VAMP8, VMO1, WDR91, XPNPEP3, XRCC2, XTBD1, YBX1, YY1, ZFP36L1, ZFYVE26, ZNF14, ZNF223, ZNF549, ZNF615, ZNF682, ZNF746, ZSCAN9
Column: Table_1.xlsx-M2_signatures-PGE2
Caption: Click here for additional data file

Genes (294): A2M, A4GALT, ABHD17C, ACKR3, ACOT7, ACP5, ACTB, ADA2, ADAM15, ADAMDEC1, ADCY3, ADGRE3, ADM, ADORA2A, AGRP, AHNAK, AKR1B1, ALCAM, ALDH1A2, AMY1C, ANKDD1A, ANKRD33, APOC1, APOE, AQP9, ARHGAP18, ARID5B, ATIC, BACC1, BEX3, BMP6, BOK, BTG1, BTG3, C1QA, C1QB, C1QC, CA12, CAMK1, CAT, CCL13, CCL2, CCL22, CCL5, CCR7, CD163, CD1A, CD1B, CD1E, CD36, CD37, CD52, CD74, CD83, CD9, CD93, CEMIP, CEP135, CEP350, CFD, CHCHD10, CHST13, CLEC12A, CREBRF, CRISPLD2, CSRNP1, CST3, CST7, CSTB, CTDSPL, CTSD, CXCL1, CXCL5, CXCL6, CYP1B1, CYP27A1, CYP3A5, CYTL1, DCSTAMP, DDIAS, DDIT4, DLL1, DMXL2, DNAJB9, DNASE2, DPEP2, DUSP5, EBI3, EGR2, EHD1, ELL2, EMP1, EPB41L3, EREG, ETS2, ETV3, EVL, F13A1, FABP5, FBP1, FCGR1A, FCN1, FGL2, FJX1, FKBP1A, FNBP4, FOLR2, FPR1, FPR2, FRG1, FUCA1, G0S2, GADD45A, GASK1B, GBP5, GFRA2, GJB2, GK, GMFG, GPNMB, GPR183, GPR84, GRAMD1A, GRN, H2AC20, HADH, HBEGF, HCFC1R1, HCST, HIF1A, HIVEP1, HK3, HLA-DQB1, HLA-DRB3, HSPA1B, HSPB1, HSPE1, HSPH1, IDH1, IER3, IFI16, IFI44, IFI6, IFIT1, IL10RA, IL13RA1, IL1A, IL1B, IL36G, IL6, IL7R, IRAK2, IRF1, IRS2, ISG20, ITGAM, ITGAV, ITGB1BP1, JAKMIP2, KLF4, LAMC1, LAMP3, LAP3, LDHB, LGALS1, LGALS3, LIPA, LPL, LRP3, LSP1, LY6E, MACROH2A1, MAMLD1, MARCKSL1, MARCO, MB21D2, MCOLN2, ME1, MET, MGST2, MLLT6, MNDA, MRPS6, MS4A14, MS4A4A, MS4A6A, MS4A7, MSMO1, MT1F, MTF1, MUCL1, MXD1, MYC, NAMPT, NDUFS3, NFE2, NFKB1, NFKBIA, NINJ1, NKG7, NREP, NRGN, NTAN1, NUPR1, OLR1, OSM, PANX2, PAPSS2, PDE4D, PFKFB3, PFN1, PGAM1, PGAM4, PHYH, PID1, PIM2, PLA2G15, PLAUR, PLBD1, PLTP, PLXDC2, PPA1, PPT1, PRDM8, PRKCH, PTGER2, PTGES, PTGS2, PTPN1, PTPRF, PTPRO, PYCARD, PYGL, QDPR, RAI14, RFTN1, RIPK2, RNASE1, RNF144B, RNF145, S100A10, S100A11, S100A12, S100A4, S100P, SCD, SCPEP1, SELENOM, SELENOP, SEMA4A, SESTD1, SH3BGRL3, SIGLEC10, SLAMF1, SLC16A10, SLC1A3, SLC25A37, SLC2A6, SLC38A6, SLC43A2, SLC7A11, SLC7A5, SLCO2B1, SLFN11, SOD2, SPINK1, SPP1, SQSTM1, STAB1, STAT4, STING1, STX1A, TBK1, TCF4, THBS1, TM4SF1, TMEM205, TMEM71, TNFAIP3, TNFRSF21, TNIP1, TNIP3, TSPAN33, TUBA1A, TUBA1B, TUBA1C, UPB1, VAT1, VMO1, VNN1, VSIG4, YBX1, ZC3H12A, ZMYND15
Column: Table_1.xlsx-M2_signatures-TPP
Caption: Click here for additional data file

Genes (293): A2M, ABHD17C, ACKR3, ACO1, ACP5, ADAMDEC1, ADD3, ADGRA2, ADORA2A, AGRP, AIF1, ALDH1A1, ALPP, AMY1C, ANKRD33, ANKRD37, ANXA5, APOC1, APOE, AQP9, ARHGAP18, ARRDC4, BHLHE41, BLVRB, BLZF1, BNIP3L, BOK, BTG2, C1QB, C1QC, C1orf162, C1orf54, CA2, CAMP, CAPZA1, CAT, CAVIN3, CCL1, CCL13, CCL17, CCL2, CCL22, CCL3, CCL5, CCND1, CCND2, CCR7, CD164, CD1A, CD300A, CD36, CD37, CD52, CEBPD, CEP19, CFB, CFD, CHCHD4, CHRNA5, CHST15, CLEC1A, CLEC5A, CLINT1, CMKLR2, COA8, COLEC12, CORO2A, COX10, CPVL, CRISPLD2, CST3, CTSD, CXCL2, CYP27A1, CYP27B1, DCANP1, DDIT4, DDX51, DENND5A, DMC1, DPEP2, DRAM1, DTWD2, DUSP19, DUSP6, EBI3, EDN1, EHD1, EID2B, ERAP2, ESYT2, F13A1, F5, FABP5, FASN, FCN1, FGD5, FKBP14, FNBP4, FOLR2, FOS, FSCN1, FUCA1, G0S2, GFRA2, GK, GMFG, GNA13, GNG10, GPC4, GPNMB, GPR84, GRAMD1A, GRN, HACD4, HBEGF, HEBP2, HIVEP1, HLA-DQB1, HLA-DRB1, HLA-DRB3, HLA-DRB5, HMGB2, HNRNPA0, HSD17B7, HYPK, ICAM3, ID2, IDH3A, IDS, IFI30, IL18BP, IL1A, IL1B, IL36G, INSIG2, IRAK2, ITGAV, ITGB5, ITPR1, KCNH6, KCNMB1, KLF4, KLF6, KYNU, LAMP2, LAMP3, LGALS2, LGALS3, LGMN, LILRA5, LILRB5, LIPA, LMO2, LSP1, MAF, MAFB, MAOA, MARCKSL1, MCM8, MCMDC2, MCOLN2, METTL21A, MIGA1, MMP12, MMP9, MPO, MRPS6, MS4A4A, MS4A6A, MSC, MT1A, MT1F, MT1G, MT1X, MT2A, MTF1, MYADM, MYOF, NAT10, NBPF10, NCF1, NDP, NEK6, NEMP1, NFE2, NFE2L1, NFKB1, NFKBIE, NKG7, NLRP8, NUCB2, OCIAD1, OCSTAMP, OLR1, PABPC1, PACSIN2, PDGFC, PFDN1, PHLDB1, PID1, PLEK, PLGRKT, PPA1, PPA2, PPBP, PPP1R14B, PPP3CC, PRKCH, PTGES3, PTGS2, PTMA, PTPN1, PYGL, RAI14, RAP1GAP, RBP1, RCBTB2, RFTN1, RGCC, RGS16, RHOQ, RIPK2, RNASE1, RNF144B, RPAIN, RPL9, RPLP1, RPS23, RPS28, RTN3, RTN4, S100A4, S100A8, S100A9, SCG5, SELENOP, SEMA4A, SERPINE1, SH3PXD2A, SIGLEC10, SLAMF1, SLC1A3, SLC20A1, SLC25A51, SLC2A5, SLC2A6, SLC35F2, SLC41A2, SLC7A1, SLC7A11, SLC7A5, SLC9A1, SLCO2B1, SLFN11, SPARC, SPTLC1, STAB1, STK17B, STRN3, SULF2, SUMO2, SYT11, TGFBI, TLR1, TM4SF1, TMEM132A, TMEM17, TMEM205, TMEM71, TNIP1, TNS3, TSKU, TSPAN33, UBXN4, UCK2, UPB1, UQCRH, VMA22, VNN1, WARS1, XPNPEP3, XRCC2, XTBD1, YY1, ZBED11, ZFP36L1, ZMAT3, ZNF14, ZNF223, ZNF549, ZNF682, ZNF69
Column: Table_1.xlsx-M2_signatures-TNFA
Caption: Click here for additional data file

Genes (105): ACAT1, ADSS1, ALDH4A1, AOC2, ATP5F1C, BDH1, BNIP5, BTG2, CAP1, CAPZB, CBLB, CCL1, CD200, CD70, CDK2AP1, CDKN1B, CKS2, COMMD3-BMI1, CRABP2, CST3, CTSD, CYTH3, DGKA, DGKZ, DOK2, E2F8, ECT2, EEA1, EGR2, ENO3, ENTPD1, ETF1, F11R, FOXD1, FYB1, FYN, FZD4, GAA, GAS2, GLS2, GPD2, HIPK2, IL18, IL1R2, IL2RA, IL33R, IRF4, ITIH5, JAK3, JUN, KLRB1, KLRG1, LAG3, LCLAT1, LITAF, LRIG1, LTB, MDH2, MYB, NPTXR, NR4A2, NUSAP1, PDE6D, PFN2, PGLYRP1, POLD4, PON1, PON2, PRKCQ, PTGFRN, PTPN2, RABGAP1L, RASAL1, RBM39, RGS16, RND3, RNF11, ROMO1, RPA2, S100A3, SAT1, SCG2, SEMA4D, SERPINB1, SERPINE2, SKI, SMAD3, STEEP1, TANK, TAP1, TBC1D22A, TBC1D4, TCEAL9, TIE1, TMBIM1, TMEM109, TNFRSF9, TNFSF11, TTC39B, TTN, UBE2T, VAMP5, WNT10B, XDH, ZFPM1
Column: Table_1.xlsx-TIDE_signatures-Taccum
Caption: Click here for additional data file

Genes (100): ABCB1, ABI3, ADRB2, ADSS1, ATP5F1D, BANF1, BCKDHB, BIRC5, BRI3BP, BTG1, BUB1B, C1QC, CAMK2N1, CCL3L3, CCL4, CCL5, CD2AP, CD69, CENPA, CENPH, CHIC2, CISD1, CKAP2, CMC1, CPEB1, CTSS, CUEDC1, CYSLTR2, DCAF13, DEDD2, DHX58, DSEL, DUSP1, DUSP26, FAM111A, FKBP4, FLNB, FOSB, GINS4, GPR55, HAUS7, HELLS, HSPA1A, HSPA1B, IFIT1B, IFIT3, IMP4, INSYN2B, INTS12, IPO9, JUN, KIF4A, MACC1, MCM2, MITD1, MRPL18, MRPL19, MRPL34, MRPS5, MTHFD1, MTHFD1L, MTHFD2, MTRES1, NDUFA6, NEK2, NR4A2, NR4A3, NUP58, OXCT1, PDK3, PGAM1, PGD, POU6F1, RFC3, RGS1, RGS16, RGS2, RIOX1, RNF166, RPP30, RTP4, SAMD3, SAR1B, SBDS, SETD6, SFN, SKI, SLC14A1, SPATA20, SPP1, SUCLG2, SYCP2L, TF, TMEM88, TNFAIP3, TNN, TOE1, TRIM15, VPS37B, YEATS4
Column: Table_1.xlsx-TIDE_signatures-Texhaust
Caption: Click here for additional data file

Genes (100): AKR1C3, ANKRD12, ANKRD55, ANLN, ARHGAP19, ARHGAP20, AURKB, BUB1, BUB1B, CCNA2, CCNB2, CCR6, CCR8, CD200R1, CD80, CD83, CDCA5, CENPH, CEP55, CIP2A, CORO2A, CXCL10, DAPL1, DEPDC1, DUSP4, E2F8, ECM1, ESCO2, FANCD2, FBXO5, FHIP1A, FOXP3, GPR52, GPR83, H2AC7, H2BC15, H2BC3, HMMR, IFITM3, IFNGR1, IGFBP4, IKZF2, IKZF4, IL10, IL18R1, IL1R2, ITGAE, ITGB8, JUN, KIF11, KIF15, KIF18B, KIF20A, KIF2C, KIF4A, LDLRAD4, LRRC32, LY96, MAF, MASTL, MIS18BP1, MKI67, MYO1E, NCAPG, NCAPG2, NEB, NEIL3, NIBAN1, NT5E, NUF2, NUSAP1, PENK, PHLPP1, PLAGL1, PLK1, PRC1, PRR11, PTPRJ, RACGAP1, RLN3, RRAGD, RRM2, RTP4, SAMD9L, SCIN, SGO1, SHCBP1, SKA3, SLC14A1, SLC9A7, SPAG5, SPC25, STIL, STMN1, TNFRSF8, TPX2, TRAT1, TTC39C, WLS, ZSCAN29
Column: Table_1.xlsx-TIDE_signatures-Tregulatory
Caption: Click here for additional data file

Genes (100): ADAM12, ADGRE1, AGPAT4, ALAS2, BAHCC1, CACNG7, CCL3L3, CCR2, CCR5, CD180, CD53, CD74, CD84, CDHR2, CDHR4, CIMAP1C, CLEC12A, CLEC7A, CRLF1, CTSS, CXCL10, CYBB, CYTH4, DEF6, DGLUCY, DPT, EHD3, ERBB3, ETV5, FAM81A, FCER1G, FCGR3A, FCGR3B, FOLR2, FSCN1, FXYD1, FXYD3, GPC6, GXYLT2, HAPLN1, HDAC9, HKDC1, HLA-DQA1, HLA-DQB1, HLA-DRB5, IFI16, IFI44, IL7R, INKA1, IRF4, IRGM, KCNJ13, KCNN4, LGI4, LPAR4, LPIN1, LRP11, LRRC4B, LYZ, MCAM, MDGA2, MEGF10, MGLL, MGRN1, MID1, MLH3, MRO, MS4A7, MTSS2, NR4A2, OAS2, PDE7B, PDE8A, PGBD1, PLD4, PLXNC1, PSMB9, PTPRC, RTP4, SCRG1, SEMA6A, SERPINB2, SLC35F1, SLC7A8, SPP1, SULF2, TCF7L1, TECRL, TGFBI, TMEM59L, TNS2, TP53INP1, TYROBP, UGT8, USP18, USP2, XAF1, XYLT1, ZBP1, ZMIZ1
Column: Table_1.xlsx-TIDE_signatures-ICBresist
Caption: Click here for additional data file

Genes (100): ABI3, ACTN2, AGTRAP, ALCAM, ASB2, ATIC, BCL2, BIRC5, BTLA, BZW2, C19orf38, CA2, CAPG, CASP1, CCL5, CCR5, CCR7, CD200, CD200R1, CD200R1L, CD244, CD28, CD96, CDCA7, CDH1, CHN2, CHST2, CISH, CXCR4, CXCR6, DAPK2, DPP4, DUSP4, E2F2, EGR2, EMB, EOMES, F2R, FBL, FCER1G, FGL2, FIGNL1, GALK1, GART, GLP1R, GRINA, GZMK, H2AC12, H2AC14, H2AC17, H2AC4, H2AC7, H2AX, H3C3, HCST, HK2, HOXA7, HSPD1, ID2, IL18R1, IL2RB, ITGA1, KIF5C, KLRD1, KPNA2, LEF1, LOC728392, LRRK1, MYADM, MYB, MYO1F, MYO6, NEDD9, NRN1, OSBPL3, PGM2L1, PKN3, POU2AF1, PPA1, PPM1B, RGS1, RRAS2, RTN4RL1, S100A9, SATB1, SELL, SLC29A1, SNN, SPRY2, ST6GAL1, TIMM8A, TNFSF11, TXK, TYROBP, UHRF1, USP20, USP33, VAMP4, VPS54, ZBTB32
Column: Table_1.xlsx-TIDE_signatures-Texhaust_fixed
Caption: Click here for additional data file

Genes (99): A2M, ACP5, AKAP12, AKR1C1, APOBEC3B, ARHGDIB, ASPM, BEX3, BLNK, BMP2, C1orf162, CCL24, CCNB1, CD36, CD52, CD84, CEBPA, CHI3L1, CHIT1, CLEC12A, CLEC4A, CLEC5A, CLEC7A, CNN3, COL9A3, CRTAM, CT45A1, CT45A5, CTHRC1, DCBLD2, DKK1, FAT1, FBP1, FDCSP, FGL2, FOLR3, FPR3, GASK1B, GLIPR2, GPR183, GREM1, GTSF1, HAS2, HCST, HSD11B1, ID1, IGFBP3, IGSF6, IL13RA2, IL1RN, IQGAP2, ITGA2, ITGAM, ITGB2, JAKMIP2, KRT18, KRT6B, LCN2, LGALS2, LIPA, LPL, LY86, MAGEA2, MAGEA3, MAGEA4, MAGEC2, MATK, MMP7, MNDA, MOCOS, MRC1, MRGPRX3, NCF2, PAGE5, PLBD1, PMEPA1, POPDC3, PRAME, PTPRC, RCBTB2, RGCC, RRM2, S100A13, S100A16, SERPINA3, SERPINE2, SFRP1, SPANXB1, SPINK1, SPOCK1, SPP1, TM4SF1, TNC, TREM2, TUBB3, UBE2C, WWTR1, XAGE1B, YAP1
Column: Table_1.xlsx-TIDE_signatures-MDSC
Caption: Click here for additional data file

Genes (96): ABCC4, ADAMDEC1, ALOX15, ANKRD22, APOBEC3A, BATF2, BHLHE41, CA12, CALCRL, CCL13, CCL17, CCL18, CCL23, CCL26, CCL7, CCL8, CD1A, CD1E, CDK14, CDR2L, CLEC5A, CLEC6A, CMTM8, CRH, CXCL10, CXCL9, DHRS2, DUOXA1, EDN1, ENTREP1, ESPNL, F13A1, FABP4, FCER1A, FCGR1A, FOXQ1, FPR2, G0S2, GALNT18, GATM, GBP1, GBP4, GBP5, GCH1, GPC4, GPR84, GPT, GREM1, HAPLN3, IDO1, IFI27, IFIT2, IFIT3, IL17RB, IL1B, IL27, IL6, IPCEF1, ITM2C, LGALS3BP, MAOA, MAP3K7CL, MAP4K1, MOCOS, MS4A6A, MT1H, MT1M, OCSTAMP, PALLD, PARM1, PCED1B, PDGFC, PLAAT4, PON2, PPP1R14A, PTGS2, QPRT, RAB30, RAB33A, RAMP1, RASAL1, RGS18, RNASE1, RRS1, RSAD2, SCG5, SH3BP4, SLAMF7, SLC6A12, SSPN, STAB1, SYT17, TMIGD3, TMT1B, VSIG4, ZNF366
Column: Table_1.xlsx-TIDE_signatures-TAM_M2_M1
Caption: Click here for additional data file

Genes (97): ACKR1, ADAMDEC1, ADGRG1, AEBP1, APLNR, ARHGAP9, ARHGDIB, BGN, C11orf96, C1R, C1S, C3, CCL5, CCN1, CD3D, CD3E, CD3G, CD69, CD93, CHI3L1, COL12A1, COL1A1, COL1A2, COL3A1, COL5A1, COL5A2, COL6A1, COL6A3, COL8A1, CORO1A, CRISPLD2, CSF2RB, CTHRC1, CTSK, CXCL1, CXCL14, DCN, DKK3, DUSP2, ECSCR, EFEMP1, FBLN1, FBN1, GIMAP4, GREM1, GZMA, GZMB, HCLS1, HLA-DMA, HLA-DPA1, HLA-DRA, IGFBP5, IL2RG, ISLR, ITGA6, JAG2, JCHAIN, KDR, LAPTM5, LCP1, LUM, MMP1, MMP3, MXRA5, NKG7, OCIAD2, P2RY8, PCOLCE, PECAM1, PIK3C2B, PLAT, PNP, PODXL, PRKCH, RARRES2, RGS1, S1PR1, SELE, SERPINF1, SFRP2, SLCO2A1, SPARC, SPOCK2, SRGN, SULF1, THBS2, THY1, TIMP1, TIMP2, TMEM158, TSPAN13, TUBA4A, UCP2, UPP1, VAMP8, VCAN, VWF
Column: Table_1.xlsx-TIDE_signatures-CAF
Caption: Click here for additional data file

Genes (22): AKT1, AKT2, AKT3, EGFR, ERBB2, MTOR, PDK1, PIK3C2A, PIK3C2B, PIK3C2G, PIK3C3, PIK3CA, PIK3CB, PIK3CD, PIK3CG, PIK3R1, PIK3R2, PIK3R3, PIK3R4, PIK3R5, PIK3R6, PTEN
Column: Table_3.xlsx-PI3K_pathway_member-Gene_symbol
Caption: Click here for additional data file

Genes (109): ACACA, ACACB, ACLY, ACSL1, ACSL3, ACSL4, ACSL5, ACSL6, AGPAT1, AGPAT2, AGPAT3, AGPAT4, AGPAT5, ALOX12, ALOX12B, ALOX15B, ALOX5, ALOX5AP, CD36, CPT1A, CPT1B, CPT1C, CPT2, CYP2C8, CYP2J2, CYP4A11, CYP4F11, CYP4F12, CYP4F2, CYP4F3, DAGLA, DAGLB, DGAT1, DGAT2, DPEP1, DPEP2, DPEP3, FABP3, FABP4, FABP5, FABP6, FABP7, FASN, GGT1, GGT5, GGT7, GSTA4, GSTCD, GSTK1, GSTM1, GSTM2, GSTM3, GSTM4, GSTM5, GSTO1, GSTO2, GSTP1, GSTT2, GSTZ1, JMJD7-PLA2G4B, LIPE, LPIN1, LPIN2, LPIN3, LTA4H, MGLL, MLYCD, NR1H2, NR1H3, PLA2G10, PLA2G12A, PLA2G15, PLA2G1B, PLA2G2A, PLA2G2D, PLA2G3, PLA2G4A, PLA2G4C, PLA2G4D, PLA2G5, PLA2G6, PLA2G7, PNPLA1, PNPLA2, PNPLA3, PNPLA4, PNPLA5, PNPLA6, PNPLA7, PNPLA8, PPARA, PTGDS, PTGES, PTGIS, PTGR1, PTGR2, PTGS1, PTGS2, SCD, SCD5, SLC27A1, SLC27A2, SLC27A3, SLC27A4, SLC27A5, SLC27A6, SREBF1, SREBF2, TBXAS1
Column: Table_3.xlsx-FA_metabolic_genes-Gene_symbol
Caption: Click here for additional data file

Paper: PMC9493442
